Paper: PMC9279726
Gene lists read by software from the paper's tables and supplementary files (Rummagene). Names were converted to human gene symbols, whatever the organism studied; row order is not kept.

Column: fonc-12-912942.nxml--Gene
Caption: -0.84476, which are significantly (p <0.0001) downregulated, and their fold change is mentioned in **Table 4**  Relative expression of genes by RT-PCRBeta-actinNotch 1Notch 2Notch 4IkarosCDH1Snail1P53CD11dTNF-AlphaCCAR1SIRT1FOXO-3aHIF-1alphaHSF1LgdUQCR2UBQLN2PSMB6RPS18RPS18-APGGT1BRPL4GAPDH
Genes (13): CCAR1, CDH1, GAPDH, HIF1A, HSF1, PGGT1B, PSMB6, RPL4, RPS18, SIRT1, TP53, UBQLN2, UQCRC2

Column: Table_3.xlsx-Sheet1-Network_Stats_by_STRING_Tool; Table_3.xlsx-Sheet1-Unnamed_1
Caption: Click here for additional data file
Genes (24): ADAM8, APAF1, BIRC2, CARD11, CARD14, CDH1, CFLAR, FOXO3, GAPDH, HIF1A, HSF1, MAML1, MAP3K14, MMP25, NOTCH1, NOTCH2, NOTCH4, PSMB6, RPL4, RPS18, SIRT1, SNAI1, TNF, TP53
